Source: Rummagene, which extracts columns of genes from supplementary tables. Genes are given as human symbols even where the study used another organism, and not in the table's order.

Genes (37): VEGFA TIMP2 TNFRSF1A KIT IGFBP6 GDF15 IL23A EGFR MIF SERPINE1 ANG TNFRSF11B CTSS HGF ALCAM CSF1 IL6 FLT3LG IGFBP4 IGFBP2 TIMP1 IGFBP3 TNFRSF21 PLAUR FLT4 IGFBP1 BMP7 FGF2 TNFRSF1B FAS IL6ST IL1RN INHBA KDR TGFB1 CD14 CCL2
Column: main.nxml-Table_1-A_-_pg_106_ASCs; mmc1.xlsx-Foglio1-Additional_file_1_ASCs_released_factors_in_the_different_conditions_per_each_donor_expressed_as_pg_106_cells

Genes (53): TNF KITLG IGF1 ADAMTS1 LIF BDNF IFNG BMP2 VEGFA IL2 MMP13 CD40LG TGFB2 INHBB IL11 ADAMTS9 TGFB1 IGF2 FGF1 ADAM17 TIMP1 IL4 FGF7 CSF1 C5 TNFSF11 MMP2 CCN2 TGFB3 PDGFB ANGPT2 ADAM12 PLAU EPO MMP9 FGF2 CTSD WNT1 EGF MMP1 CXCL12 CCL5 FGF10 ADAMTS4 TIMP2 APC PLAT IL18 TIMP3 HGF MMP3 CTSB MMP14
Column: main.nxml-Table_3-A_-_pg_109_ASC-EVs_sum_of_factor_targeting_miRNAs

Paper: PMC11840939
